Paper: PMC3816364
Gene lists read by software from the paper's tables and supplementary files (Rummagene). Names were converted to human gene symbols, whatever the organism studied; row order is not kept.

Column: v1.xml-Table_1-Gene_symbol
Genes (16): LAMB1, CLDN1, TGFB2, TNFRSF11B, DNALI1, PRICKLE1, ANXA1, RASGRP1, MMP16, CAV1, ANXA3, CAV2, ITGB6, GPNMB, EPHA4, SCUBE2
